Paper: PMC2856550
Gene lists read by software from the paper's tables and supplementary files (Rummagene). Names were converted to human gene symbols, whatever the organism studied; row order is not kept.

Column: 1471-2407-10-126-S2.XLS-Sheet1-TABLE_1_HuR_Targets_Approximately_Five_Fold_Or_Greater_In_Decreasing_Order
Caption: primarily associated with the Golgi apparatus. For the complete GO analyses see Additional File **2**  Additional file 2Table S1. HuR targets five fold or greater. Listing of HuR-associated mRNAs in MB-231 and MCF-7 cell lines  Click here for file
Genes (22): DAZAP2 CD9 ZNF22 ALKBH5 YBX3 CALM2 FKBP1A CKLF TMCO1 ARL6IP1 TRAM1 PTMA PMP22 SRRM1 MMD UBE2E2 ATP1B1 RAP2A CCNI CHIC2 ENY2 STK4

Column: 1471-2407-10-126-S2.XLS-Sheet1-Unnamed_3
Genes (20): GCA NCOA3 MYB YWHAZ RSL24D1 SPINT2 PRKAR1A CALM2 ITGB1 ACTB SRRM1 DAZAP2 BUB3 CCNI JUND ACKR3 ATP6V1G1 MORF4L1 EIF4A2 NPM1

Column: 1471-2407-10-126-S2.XLS-Sheet1-Unnamed_5
Genes (20): PCBP2 SNX16 MATR3 CSTB RPS6KB1 ATP1B1 CDK2AP1 CD9 CISD2 ACTB TFDP1 FOXA1 G3BP1 PLOD2 PARD6B ARL6IP1 PRIM2 PJA2 ZFP36L1 YBX1

Column: 1471-2407-10-126-S2.XLS-Sheet1-Unnamed_7
Genes (17): PTBP3 DNAJC28 PUM1 YTHDC1 PPP6C SFPQ PEX11B SLC7A1 SMIM14 SRSF2 MAL2 MMD HMGB1 PTMA HSPA1A ZNF14 H3C6

Column: 1471-2407-10-126-S2.XLS-Sheet1-Unnamed_9
Genes (10): CALM2 DAZAP2 ATP1B1 ARL6IP1 MMD TMCO1 PTMA CCNI SRRM1 CD9
